Paper: PMC11577214
Source: Rummagene, which extracts columns of genes from supplementary tables. Genes are given as human symbols even where the study used another organism, and not in the table's order.

Column: main.nxml-Table_2-MMPs
Genes (17): MMP10 MMP12 MMP13 MMP14 MMP15 MMP16 MMP17 MMP2 MMP20 MMP24 MMP26 MMP27 MMP28 MMP3 MMP7 MMP8 MMP9
